Paper: PMC10514523
Source: Rummagene, which extracts columns of genes from supplementary tables. Genes are given as human symbols even where the study used another organism, and not in the table's order.

Column: CN-21-1884.nxml--Unnamed_0
Caption: **2**  Genes with high impact variants in the WKY/N genome that have been associated with depression in humansAIF1, BAG6, LY6G6E, MICBASIC2BTN3A2CACNA1CCCSER1CDH9COP1LACC1LETM2MSRAPIPOXSHANK2SZT2UBA7WNT3
Genes (14): WNT3 BTN3A2 CDH9 LACC1 ASIC2 SHANK2 UBA7 COP1 LETM2 MSRA CCSER1 PIPOX SZT2 CACNA1C
